Paper: PMC8575633
Source: Rummagene, which extracts columns of genes from supplementary tables. Genes are given as human symbols even where the study used another organism, and not in the table's order.

Column: OMCL2021-3090120.nxml--Unnamed_0
Caption: determine independent determinants of EF and troponin, we performed multivariate, stepwise linear regression analysis (**Table 3**)  Regression coefficients (β) of multiple regression models with dependent variables EF or troponin and independent variables selected based on respective associationsModel for troponin (log transformed)aMPOIL-10ASTALTCPKCPK-MBModel for ejection fractionbBNPHs-CRPGFRIL-6
Genes (7): IL10, IL6, MPO, RAPGEF5, GPT, PIK3C2A, NPPB
